Paper: PMC13729105
Source: Rummagene, which extracts columns of genes from supplementary tables. Genes are given as human symbols even where the study used another organism, and not in the table's order.

Column: spectrum.01881-26-s0004.pdf-3-Refseq_gene
Genes (35): AHCY, DNA2, GTSE1, ACOT7, IL32, CENPN, GAPDH, CDCA7, CLSPN, HADH, KIF18B, HMGB3, LMNB2, MAP1LC3A, CTPS1, LMNB1, CDT1, HMGA1, LAG3, HK2, DBN1, GMNN, IDH2, E2F1, GALNT18, HSP90AA1, CD8B, MCM2, CHEK1, CD248, CD8A, KLF5, EZH2, MCM10, DMC1

Column: spectrum.01881-26-s0004.pdf-4-Refseq_gene
Genes (43): RECQL4, SHMT1, PCLAF, MTHFD1, VEGFA, AK8, SPC24, SPAG5, YWHAE, NSD2, OGDHL, UHRF1, NCAPH, AHNAK, TOX2, RCC1, POC1A, NASP, NDC80, MCM6, MYBL2, MELK, SLA2, ADAM12, RFC4, WDR62, PLIN2, UBE2T, SIT1, SLC2A3, MME, TUBB, MCM5, RAD54L, STIL, RDM1, DYNC2I2, SFXN1, SAE1, NBN, RAD51, SLBP, RTP5

Column: spectrum.01881-26-s0004.pdf-5-Refseq_gene
Genes (39): GPC3, PLVAP, HIPK2, ARHGAP5, B4GALT6, CD79B, PLCH2, CLCC1, POU2F2, SLC44A1, NSG1, LARGE1, SEL1L3, TMT1A, FAM117A, SLC12A7, CNTNAP2, MTCL1, GNG7, GMPR, ANK1, SLC4A1, NEK6, BCL2L12, BANK1, HVCN1, SKI, PTPN13, SLC6A8, PCDH9, PLEC, SIPA1L3, CLMB, PAX5, BCL2, FHDC1, PNOC, NOL4L, EPPK1

Column: spectrum.01881-26-s0004.pdf-6-Refseq_gene
Genes (41): AKT3, TLE1, SPECC1, CHAF1A, WDFY4, ADCY9, CRTC1, ZNF532, CCDC85C, TSPAN15, ADD2, CDK5R1, DACT1, C11orf21, CBFA2T2, MRPL1, DBNDD1, DDR1, CIITA, CNTNAP1, CLCN4, TMOD2, CR2, CLEC17A, ZNF717, FBXO43, CASZ1, MTCL2, CDH20, AKR1E2, BMP8B, SYNPO, CNR2, ADGRB2, ATP8B2, ANK3, DISP1, GINS3, ASF1B, TMEM178B, ADAM19

Column: spectrum.01881-26-s0004.pdf-7-Refseq_gene
Genes (39): LRRC3, KANK1, RAB11FIP5, LTK, LDLRAP1, PARM1, PRDM11, DLEC1, NFIX, IGFBP3, FCER2, KCNA2, DNAJC6, MYO1B, IGF2BP2, KCNG1, HRK, MYO1E, DLL1, MZB1, MOSPD2, FBXL16, FKBP8, FRMD4A, KIF5C, POU2AF1, FOXP3, NLRP7, ITGA6, LAMC1, PRDM2, MICAL3, MAML2, IL17RE, KLHL14, DMTN, MYO1D, OSBP2, HAGH

Column: spectrum.01881-26-s0004.pdf-8-Refseq_gene
Genes (34): RNF207, RGMB, TRIM58, TNFRSF13B, SUSD4, ZNF844, ST6GAL1, ZNF441, TTBK2, ZNF862, CDC50B, TOM1L2, TSPAN18, TMOD1, TUNAR, ZSCAN9, RHOB, ZNF696, SYNPO2L, SLC25A43, TTC9, ZDHHC19, BLTP3A, SNX22, TSPAN32, SOCS1, SCN3A, TMEM65, ZDHHC23, ZNF347, RNF182, TMEM63A, SARM1, RAPGEF5

Column: spectrum.01881-26-s0004.pdf-9-gene
Genes (30): NGB, DLGAP1, GALNTL6, RNF213, PPP2R2C, PRKCA, MAGEB10, NHS, GLB1L3, TJP1, MARCHF10, CAMTA1, AGBL1, SKIDA1, DOCK1, PI4KA, SETD3, SYPL1, ACSL3, PRLH, DIS3L2, PPP1R15B, MEGF8, MPPED1, RAE1, DPP4, GRID2, RTEL1, TMEM216, RNF38

Column: spectrum.01881-26-s0004.pdf-10-gene
Genes (43): AGBL4, ADAMTS5, ADAMTS12, ACOXL, ATP6V0A4, ANKS1B, AIG1, CAPN9, ACAN, ADARB1, CADPS2, CACNA1C, ADGRL3, ADGRE3, RTF1, ASTN2, TSNARE1, AFF1, ANKRD30B, BIRC6, BMP8B, BCAR1, CCNJL, ARSG, ODAD3, ANKRD30BL, ATXN1, API5, AGMO, ATG16L2, BCL11A, AKNA, APBB2, ASCC2, AHRR, CCNJ, SCML1, ATG9B, ANXA6, BRAF, CCDC42, AKAP13, ASPH

Column: spectrum.01881-26-s0004.pdf-11-gene
Genes (42): CES5A, CNBD1, COG5, CSMD1, MT-CO2, CDC14B, DGKG, DNAH11, COX7A2L, CRB1, CHCHD3, CYLD, MT-CO1, CMSS1, CILP2, CHRM2, DEFB106A, CERCAM, DIAPH2, CENPB, CPEB3, DNAH2, CNOT4, CTNNA3, DGKA, CTDSPL, COX6B1, COQ8A, CRYGB, MT-CYB, CHST15, CELF3, CTNNA2, DAB1, CSMD3, CTNND2, CEP63, CUX2, COBL, CNTNAP4, DDX46, DEFB105A

Column: spectrum.01881-26-s0004.pdf-12-gene
Genes (41): EPB41L4A, FRMD5, FILIP1L, FUT9, GFRAL, DNMT3B, DUS3L, DOCK8, ERC2, DPH1, GPHN, ETS1, FBXL7, EPS15L1, DOCK4, GLIS1, NOP53, DUSP15, EYA4, EBF1, FGD6, DNMT3A, FLOT1, SACK1B, FBXO28, DNAL1, FBRSL1, DPYS, DSE, GOLGA4, ESPNL, GRM7, FZD8, FAM227B, FRAS1, FOXN3, EPHA6, EXOC4, GADL1, ENOX1, FBLN2

Column: spectrum.01881-26-s0004.pdf-13-gene
Genes (27): TMEM131L, LIMCH1, AFG1L, KCNS3, KCNQ1, KLHL29, CCDC200, DENND11, SHISAL1, IQCJ-SCHIP1, KIAA1549, HPCAL1, KDM6A, LINGO1, HIVEP2, GSAP, LITAF, JPH2, HERPUD1, KANK3, KALRN, KCNIP4, HECW1, KCNH8, KLF15, HIP1R, KIF1C

Column: spectrum.01881-26-s0004.pdf-14-gene
Genes (33): NBDY, LRRC20, MAPKAP1, NALCN, MT-ND4L, MLC1, MT-ND2, MMP17, MECOM, NBPF11, MT-ND3, NFATC4, MT-ND4, NEGR1, LRFN2, NKAIN2, MT-ND1, MICU2, NELL1, NEK1, NCOA7, NMT2, MYH6, LRRTM3, MDGA2, MED6, MARCKS, NAAA, MT-ND6, NKAIN1, MT-ND5, MYLK4, MLH1

Column: spectrum.01881-26-s0004.pdf-15-gene
Genes (43): RINT1, PIK3C2A, PDE10A, PPARG, PAPPA2, RGS20, PDE3A, PIK3C2G, OPA1, NT5DC1, OPCML, RIF1, PDCD6, RABL2B, PCDH15, PCOLCE2, OPN5, OTUD7A, PFKFB3, OVCA2, NPSR1, NUBPL, PKHD1, PASD1, RAB6A, PYM1, OTOF, PDE4D, RNF24, RAB30, PKDCC, OSBPL3, RERG, PCNX1, NTSR1, RHOJ, PACS2, PRR20C, PARP15, POLD1, PNKD, PLCH2, RNF20

Column: spectrum.01881-26-s0004.pdf-16-gene
Genes (43): SCAMP1, DYNLT5, SIRPA, SHROOM3, SH3BGRL3, SRC, TMED3, TESC, SCHIP1, SLC45A2, SLC7A10, TERF2, TAS1R2, SLC26A7, TENM2, TOX2, TMEM132C, SRRT, TET1, SRPX, SOX6, TMBIM1, SCN7A, TGOLN2, SLC6A4, SLC4A10, SVEP1, THRA, TAF1B, SSBP4, SMAD4, TBCD, SORCS2, SMG6, SEMA5A, SOS2, STX7, SLC30A9, TMEM40, TOX3, TACC2, TEAD1, ST3GAL2

Column: spectrum.01881-26-s0004.pdf-17-gene
Genes (27): TRAK1, ZMIZ1, TRIP6, WDR72, TRIM2, ZFYVE9, UNC13A, UBASH3A, UBR4, USP40, ZFHX3, VAMP8, ZFP36, VPS37B, VPS8, TSPYL1, UTRN, XKR6, TXNDC12, TRAK2, UNC5D, TRDN, WDFY4, UBXN11, UNC93B1, TRNP1, ZNF423

Column: spectrum.01881-26-s0004.pdf-19-gene
Genes (31): PRKCA, CDH11, DPP4, FOXN3, DAP, THSD7B, MAN2B2, LRRC7, ANAPC5, MPPED1, CNKSR2, ACSS1, KLF12, RERG, HUWE1, ACSL3, GLB1L3, RIC1, HSPG2, INTS11, RTEL1, SLC25A15, FCMR, MAML2, GRID2, ESR1, SUN1, CDYL, POU2F1, HERPUD2, SYPL1

Column: spectrum.01881-26-s0004.pdf-20-gene
Genes (26): DIS3L2, SYPL1, PPP1R15B, PI4KA, NGB, RTF1, ACSL3, GALNTL6, SETD3, GRID2, DPP4, MEGF8, DOCK1, SKIDA1, RNF213, SCML1, RAE1, AGBL1, RTEL1, DLGAP1, MAGEB10, PRKCA, CAMTA1, NHS, GLB1L3, TMEM216

Column: spectrum.01881-26-s0004.pdf-21-gene
Genes (39): FLOT1, ADARB1, RNF213, ATG16L2, MICU2, DGKA, PDE10A, CACNA1C, ZNF423, TBCD, PDE3A, TESC, FOXN3, EBF1, OTUD7A, TMEM131L, AHRR, DNMT3A, NOP53, TEAD1, UBR4, OSBPL3, ASCC2, ACOXL, ZMIZ1, GLIS1, FBRSL1, EPHA6, UBASH3A, EPS15L1, SHROOM3, PYM1, PACS2, CAMTA1, KLHL29, SETD3, CADPS2, DNAL1, DIAPH2

Column: spectrum.01881-26-s0004.pdf-22-gene
Genes (45): PCOLCE2, CNBD1, CTNND2, BCAR1, NALCN, TOX3, KIF1C, ASTN2, NTSR1, SRC, CTNNA2, ARSG, HIC1, PDE4D, ADAMTS5, NELL1, DUS3L, HIVEP2, PPP2R2C, CCDC42, LIMCH1, DLGAP1, FBLN2, MDGA2, PKDCC, TMEM132C, KCNIP4, PFKFB3, ZFHX3, RNF24, THRA, ACSL3, ESPNL, SLC7A10, BCL11A, KANK3, CILP2, DNAH11, SMURF2, ANXA6, ADGRL3, CD52, NHS, TJP1, MEGF8

Column: spectrum.01881-26-s0004.pdf-23-gene
Genes (46): TMED3, SORCS2, AKAP13, PPARG, SRRT, SRPX, FZD8, PLCH2, DGKG, CCNJL, ADAMTS12, DOCK1, SLC6A4, GRM7, ODAD3, SEMA5A, GPHN, NKAIN2, UNC13A, UNC5D, CPEB3, COBL, MYLK4, TOX2, DPYS, BRAF, DUSP15, CUX2, CTDSPL, LRFN2, DAB1, XKR6, TGOLN2, CSMD3, MECOM, ZNF692, ENOX1, CSMD1, ANKS1B, SHISAL1, FBXL7, TRAK1, TET1, KIAA1549, KCNH8, RGS20

Column: spectrum.01881-26-s0004.pdf-24-gene
Genes (35): AGMO, WDR72, LMCD1, CRB1, GRID2, ERC2, ST3GAL2, ATP6V0A4, MCF2L, ANKRD30BL, TAS1R2, DENND11, NFATC4, PAPPA2, CAPN9, CNTNAP4, CERCAM, DOCK4, MLC1, JPH2, DPH1, LRRC20, TENM2, AGBL1, CELF3, TRDN, DNMT3B, PKHD1, CHST15, UTRN, OTOF, KALRN, TSNARE1, HECW1, NUBPL

Column: spectrum.01881-26-s0004.pdf-25-gene
Genes (25): MARCKS, DIS3L2, RAE1, GLB1L3, UNC93B1, RAB6A, CTNNA3, PIK3C2G, FUT9, WDFY4, DOCK8, VPS37B, FRAS1, PI4KA, ETS1, MYH6, ZFYVE9, SLC12A9, ANKRD30B, NKAIN1, KDM6A, NBDY, DNAH2, CES5A, TRIM2

Column: spectrum.01881-26-s0004.pdf-26-gene
Genes (13): NHS, PI4KA, GRID2, PRKCA, RAE1, DOCK1, RNF213, AGBL1, SETD3, DLGAP1, GLB1L3, CAMTA1, MEGF8
